Source: Rummagene, which extracts columns of genes from supplementary tables. Genes are given as human symbols even where the study used another organism, and not in the table's order.

Genes (13): B3GAT1, CCR7, CD14, CD19, CD38, CD4, FAS, KLRB1, KLRC1, KLRC2, KLRK1, NCAM1, NCR3
Column: mmc1.pdf-5-Unnamed_1

Paper: PMC10903630
